Paper: PMC2917486
Source: Rummagene, which extracts columns of genes from supplementary tables. Genes are given as human symbols even where the study used another organism, and not in the table's order.

Column: v1.xml-Table_1-Gene
Genes (8): P2RY6, SERPINE1, P2RY2, P2RY12, P2RY4, P2RY1, IL6, CCL2
